Paper: PMC10288844
Source: Rummagene, which extracts columns of genes from supplementary tables. Genes are given as human symbols even where the study used another organism, and not in the table's order.

Column: fimmu-14-1217466.pdf-1-Name
Genes (11): FBXO3, FBXW7, SYVN1, ITCH, FBXO21, CBLB, UFL1, WWP2, FBXO6, WWP1, HECTD1

Column: fimmu-14-1217466.pdf-4-Name
Genes (7): USP3, USP5, USP49, USP13, USP15, USP7, USP14
